Source: Rummagene, which extracts columns of genes from supplementary tables. Genes are given as human symbols even where the study used another organism, and not in the table's order.

Genes (8): P4HB, CALR, VIM, CALU, GPR78, ACTG1, PDIA3, ACTB
Column: pone.0028175.pdf-0-in_all

Paper: PMC3241623
